Gene lists read by software from the paper's tables and supplementary files (Rummagene). Names were converted to human gene symbols, whatever the organism studied; row order is not kept.

Genes (118): ACACA ACLY ACSL3 ACTN1 ADGRA1 ADIPOQ AIF1L AKT1 ALB APOE APP ARF4 BCL2L1 BSG C1QA C1QB CALB2 CASP3 CAT CAV1 CD59 CD74 CELSR2 CLIC4 CLU COL1A1 COL6A2 COX5A CSRP2 CTPS1 ENTPD1 EPRS1 F12 F3 FABP5 FADS2 FASN FBLN5 FERMT2 FKBP2 FLNB FN1 FOXO3 GABRA4 GABRB2 GAD1 GARS1 GFAP GMPR GNA13 GNA14 GNB4 GPD1 GPR158 GRIN2B HK1 HMGA1 HSPB1 HTRA1 IARS1 IGFBP7 ILK IRS2 ITGA1 ITGA3 ITGA7 ITIH5 ITPK1 KCNJ3 KRT18 LIMS1 MAP4 MAVS MBNL2 ME1 MYH11 MYH9 MYO1C NOP58 PDK1 PDLIM4 PFKL PFKM PFKP PGAM2 PITPNM1 PRKCA PRKCG PSMC1 PTEN PTPN6 PTPRK PXN RACK1 RBM3 S100A6 SERPINH1 SLC25A4 SLC2A1 SLC2A3 SLC4A1 SLC4A2 SLC7A5 SMAD2 SMARCA4 SNRNP70 SNTB2 SSRP1 STAT1 STAT3 STAT5B TFRC TGFB1I1 THBS1 TMOD3 TPM1 USO1 VIM
Column: mmc6.xlsx-Table_S6-Supplemental_Table_6_Abundance_of_Proteins_from_the_TGF-β1_Upstream_Regulator_Network_in_rTg-D_HOM_and_TgSD-AD_Brains

Paper: PMC12597696
